Paper: PMC7788943
Source: Rummagene, which extracts columns of genes from supplementary tables. Genes are given as human symbols even where the study used another organism, and not in the table's order.

Column: 12891_2020_Article_3888.nxml--Gene
Caption: manufacturer’s instructions. The resulting RNA formed the template for first-strand cDNA synthesis of TNFA, IL**1**  Primer sequencesTNFAAntisenseIL1BIL6COX2GAPDH
Genes (5): IL1B, IL6, MT-CO2, TNF, GAPDH
